Source: Rummagene, which extracts columns of genes from supplementary tables. Genes are given as human symbols even where the study used another organism, and not in the table's order.

Genes (426): PSMA8, POU5F1, UGT1A1, NXPE3, UGT1A3, ALG10, HAUS2, COX6A2, B4GALNT1, FANCM, IRF9, STRA6, SSTR5, CYP1B1, CEP128, MSX2, SMIM13, NDE1, KCNK2, RPL34, ADGRF4, PHLDA3, MSH6, SQSTM1, DCK, COX6A1, PTPN21, KPNA2, SNCG, ADGRG5, PTGES, ELOVL2, CHST11, SDK2, CCNF, CLEC18C, ZNF724, JAG1, SPIN4, GFM1, RAD54L, EVL, SVIL, HASPIN, OR10H5, RET, GABARAPL1, PIR, S100A9, IQCJ-SCHIP1, CLSPN, ANXA6, SORCS2, CHCHD10, BRIP1, MAPK10, ALOX5, SDCBP2, IKBKG, NUSAP1, BLCAP, USP37, CERS6, EHD2, VIL1, H2AB2, TMEM64, CYP4F2, CA2, SPRR3, HPDL, TSPAN16, CYP4F11, CDC42EP3, MSMO1, UGT1A8, ZNF732, PKD1L1, NAGK, EMSY, H2AC7, MET, MCF2L2, ITGAD, ITGA6, TRIM17, UGT1A7, RAB3D, C5, TMPRSS3, SOCS2, SERPINA5, ADORA1, PGR, AKR1C1, CREB3L1, SLC25A15, IFI30, SACK1B, PTGR1, UGT1A4, TTC39B, IER5, TRIM10, PSKH1, NUP155, CASP2, PITX3, SCUBE2, GADD45G, PYDC1, FYB1, SEMA7A, BLVRB, TALDO1, BRCA1, SSPN, MKI67, KCNJ8, CREG2, GFRA1, SCGB1A1, TEX14, UGT1A10, PITPNM2, ARL4C, SACK1A, UGT1A9, KIF2C, MSRB1, ST3GAL1, FYN, CDH26, ADGRG6, TXNRD1, RNF128, ZNF273, UGT1A6, PRRT2, TMEM238L, ABCC5, GAD1, AGR3, PYGL, TMED8, LGALS3BP, RGCC, RPS27L, KRT10, CTRL, OGFRL1, BID, DLX1, CAV1, CLDN4, OSGIN1, ROMO1, E2F2, SLC35D2, SYN2, PRCP, ESRRA, BEND6, ESCO2, SCHIP1, MFSD1, FAS, VAMP8, KAT6B, GDF9, PRDX1, NECTIN3, IFFO2, PRC1, GLRA3, GPAM, ZNF473, ALDH3A1, RBBP8, CDK5RAP2, KIF20A, CASP8AP2, CEP97, TKT, CCDC15, PIK3R1, NOSTRIN, TMEM45B, GPRC5A, PER3, PRR15, TMPRSS13, TRIM36, ZNF93, NDUFA13, EFEMP1, UQCR11, OR10H1, MICOS13, DIAPH3, KIF4A, SLC4A10, CLSTN2, TSKU, F2R, AHR, CSMD1, FMNL3, NR4A3, ITGAX, ANKRD22, C3orf70, ECH1, STIL, S1PR3, LURAP1L, ESR1, CRIM1, NTN4, SUV39H1, DIO2, ACOXL, TMEM35B, HES1, DLC1, IARS1, SOWAHB, S100P, PAICS, CGAS, IGFBP5, ABCG2, CABCOCO1, SPIN2A, FXYD3, SHISA5, YIF1B, RFWD3, PCDH10, ALDH1A3, C9orf152, TRIM40, C11orf96, AMOTL1, AP1S1, KRT85, ABCC3, ZNF562, PLEKHF1, PPARGC1B, CCDC138, LEAP2, LCOR, TPX2, RAB30, BUB1B, LGALS3, NEDD1, LACTB, BARD1, MYBL1, FANCI, MPHOSPH9, AKAP5, OAS1, PCBD1, SH3RF2, THBD, DCLK1, TNFRSF21, FANCD2, PITX2, HLA-B, UGT1A5, RUBCNL, RND3, UQCR10, TRIM15, KIF3C, ZBTB10, TMEM154, RRM1, IL1RN, NUP93, ADAMTSL4, ABRACL, ACSM6, SLC16A2, RPS9, RACGAP1, EXO1, RPS19, FAM111B, LXN, ACOT11, ARNT2, PHF19, TNFRSF11B, PAPSS2, ATOH8, ZNF260, ELFN2, LMBR1, CENPL, TIMELESS, ANGPTL4, CCNJL, MGP, BHLHE41, SYTL4, KIAA0319, CSTB, HLA-C, BMX, NCAPG, SLC7A11, HIP1, UQCRQ, RAMP3, TIMP3, SMIM5, GCLM, RNASET2, FIBCD1, HOXA10, CCP110, DPM3, RPS28, ADGRD1, POLD3, PPARG, PCED1B, FZD4, PHOSPHO2, SMC2, CENPI, ADCY1, MALL, AKR1C2, TLCD3B, FOXQ1, TRIM16, SLC39A6, AOPEP, PREX1, H3C13, TUFT1, ME1, SLC44A3, TENM4, MYB, CENPE, SEMA3D, ELAPOR1, EPHA3, RASA3, TCF19, GRIP2, FOSL2, TMEM37, PLA2G2F, MYLIP, SPIN2B, RNF149, STMN1, HLA-E, ATAD2, ITM2C, LYPD3, NPR1, RHOBTB1, PCDH7, SPOCK1, B3GNT5, TLCD1, FAM151A, DMRTA1, B4GALT4, HMGCS2, MGST1, ZDHHC22, CYB5A, FIMP1, CEACAM5, TMEM26, TMPO, RNF169, ANKRD35, AQP5, IQGAP3, IL6R, ST6GAL1, CLDN14, SGMS2, SRGAP2, SLC1A1, FZD7, TRIM31, SERTAD4, RHPN2, TP73, KIF24, ARHGEF26, FECH, IL15RA, BUB1, PSMB10, KRT20, SERPINA3, SPOCD1, GLP2R, DRD1, DCLRE1B, BST2, KNL1, AKR1B10, PLPP1, H2AZ2, CYP1A1, MRNIP, RRM2, MDC1, MIPEP, KAT2B, MBOAT1, CHMP1B
Column: 41598_2022_20572_MOESM4_ESM.xlsx-Sheet1-Supplementary_Table_S4_Transcriptomic_data_related_to_AHR_function_considered_for_metabolic_reconstruction_model_generation
Caption: that demonstrated changes in gene expression due to disruption of AHR regulation (Supplementary Table **S4**)  Supplementary Information 4

Paper: PMC9534852
